Paper: PMC7962287
Source: Rummagene, which extracts columns of genes from supplementary tables. Genes are given as human symbols even where the study used another organism, and not in the table's order.

Column: 12885_2021_7942_MOESM3_ESM.xlsx-Table_S2-gene
Caption: subjected to NGS analysis using the 381-gene MasterView panel (3DMed Inc.) (Fig. 1, Table **S2**)  Additional file 3: Table S2. The somatic and germline mutations information of the 430 CRC patients
Genes (325): ABL1, ABL2, ACVR1B, ACVR2A, ADAM29, ADGRA2, AKT1, AKT2, ALK, AMER1, APC, AR, ARAF, ARFRP1, ARID1A, ARID1B, ARID2, ASXL1, ATM, ATR, ATRX, AURKA, AURKB, AXIN1, AXL, BAP1, BARD1, BCL2L1, BCL2L11, BCL6, BCOR, BCORL1, BLK, BLM, BRAF, BRCA1, BRCA2, BRD4, BTG1, CARD11, CBFB, CBL, CCN6, CCND1, CCND2, CCND3, CD274, CD79A, CD79B, CDC73, CDH1, CDK12, CDK4, CDK6, CDK8, CDKN1A, CDKN1B, CDKN2A, CDKN2B, CEBPA, CHD2, CHD4, CHEK1, CHEK2, CIC, CRBN, CREBBP, CRKL, CSF1R, CSNK1A1, CTCF, CTNNA1, CTNNB1, CUL3, CXCR4, CYLD, CYP2C19, CYP2D6, DAXX, DDR1, DDR2, DICER1, DNMT3A, DOT1L, DPYD, EGF, EGFR, EMSY, EP300, EPHA2, EPHA3, EPHA5, EPHA7, EPHB1, ERBB2, ERBB3, ERBB4, ESR1, ETV6, EZH2, FAM135B, FANCA, FANCC, FANCD2, FANCG, FAT1, FBXW7, FGF10, FGF14, FGF19, FGF23, FGF3, FGF4, FGF6, FGFR1, FGFR2, FGFR3, FGFR4, FGR, FH, FLCN, FLT1, FLT3, FLT4, FOXL2, FOXP1, FYN, GABRA6, GATA2, GATA3, GATA4, GATA6, GID4, GLI1, GLI2, GLI3, GNA11, GNA13, GNAQ, GNAS, GRIN2A, GRM3, GSK3B, HCK, HGF, HNF1A, HRAS, HSD3B1, HSP90AA1, IDH2, IGF1R, IL7R, INPP4B, IRF2, IRF4, IRS2, ITK, JAK1, JAK2, JUN, KAT6A, KDM5A, KDM5C, KDM6A, KDR, KEAP1, KEL, KIT, KLHL6, KMT2A, KMT2C, KMT2D, KRAS, LIMK1, LRP1, LRP1B, LZTR1, MAGI2, MAP2K1, MAP2K2, MAP2K4, MAP3K1, MAP4K5, MCL1, MDM4, MED12, MEF2B, MEN1, MET, MITF, MLH1, MPL, MS4A1, MSH2, MSH6, MST1R, MTOR, MUTYH, MYB, MYC, MYCL, MYCN, MYD88, NF1, NF2, NFKBIA, NKX2-1, NOTCH1, NOTCH2, NOTCH3, NRAS, NRG1, NRG3, NSD1, NTRK1, NTRK2, NTRK3, PAK3, PALB2, PAX5, PBRM1, PDCD1LG2, PDGFRA, PDGFRB, PIK3C2B, PIK3CA, PIK3CB, PIK3CD, PIK3CG, PIK3R1, PIK3R2, PKD2, PLCG2, PMS2, POLD1, POLE, PRDM1, PREX2, PRKAR1A, PRKCI, PRKN, PRSS8, PTCH1, PTEN, PTK2, PTK6, PTPN11, QKI, RAD50, RAD51, RAF1, RANBP2, RARA, RB1, RBM10, RET, RICTOR, RNF43, ROCK1, ROCK2, ROS1, RPTOR, RUNX1, RUNX1T1, RXRA, SDHA, SETD2, SF3B1, SIK1, SLIT2, SMAD2, SMAD3, SMAD4, SMARCA2, SMARCA4, SMARCB1, SMO, SNCAIP, SOCS1, SOX10, SOX9, SPEN, SPTA1, SRC, SRMS, STAG2, STAT3, STAT4, STK11, STK24, SUFU, SYK, TAF1, TBX3, TCF7L2, TEK, TENT5C, TET2, TGFBR2, TIE1, TNFRSF14, TNFSF11, TNK2, TOP1, TOP2A, TP53, TPMT, TSC1, TSC2, TSHR, TYK2, U2AF1, UGT1A1, VEGFA, VHL, WEE1, WEE2, WT1, XIAP, XPO1, YES1, ZBTB2, ZNF217, ZNF703, ZNF750

Column: 12885_2021_7942_MOESM5_ESM.xlsx-Supplementary_Table_S2_revised-variable
Caption: Additional file 5: Table S4. The Expression profiles of immune activation-related genes, immune checkpoint-related genes compared among four MSI/TMB subgroups
Genes (23): CD4, CD8A, CTLA4, CXCL10, CXCL9, EOMES, FAS, GBP1, GZMA, GZMB, HAVCR2, IFI16, IFI30, IFNG, IL15RA, IRF1, LAG3, PSMB9, STAT1, TAP1, TAP2, TBX21, VTCN1
